Paper: PMC5084743
Gene lists read by software from the paper's tables and supplementary files (Rummagene). Names were converted to human gene symbols, whatever the organism studied; row order is not kept.

Column: PRCA-10-554-s002.xlsx-Gene_details-Unnamed_3
Caption: Supporting Materials  Click here for additional data file
Genes (571): A2M, AAAS, AARS2, AASS, ABCE1, ABCF2, ACADSB, ACAT2, ACO1, ACSL4, ACSL5, ADGRG1, ADH5, ADNP, ADPRS, AFG2A, AFM, AHSG, AIF1L, AKR1B1, AKR7A2, AKT2, ALB, ALCAM, ALDH1A1, ALDH1A2, ALDH1A3, ALDH2, ALDH5A1, ALDH6A1, ALYREF, AMBP, ANGPT2, ANK1, ANXA8, AOC1, AOC3, APEX1, APOA1, APOA2, APOBR, APOC1, APOE, APPL1, ARHGAP18, ARHGDIA, ARHGDIB, ARHGEF1, ARL6IP1, ARL8B, ARMCX3, ASAH1, ASCC3, ASPN, ATAD3B, ATP1B3, ATP2A2, ATP2C1, BAG2, BANF1, BET1L, BGN, BIN2, BMP1, BOP1, BPNT2, BST1, BTF3L4, C11orf58, C2, C3, C5, CACYBP, CAPG, CAPRIN1, CD109, CD163, CD248, CD36, CD81, CDC27, CDC37, CDH11, CDH3, CDH5, CDK6, CDV3, CFB, CFI, CFL1, CHAMP1, CHORDC1, CIRBP, CKAP2, CLIC1, CLTB, CLU, CMAS, CNDP2, COA7, COL14A1, COL15A1, COL21A1, COL4A1, COL6A3, COLEC12, CORO1A, CORO1C, CORO2A, COTL1, COX7C, CP, CPSF6, CPXM1, CRABP2, CRISPLD2, CRYAB, CRYZL1, CSK, CSRP2, CTTN, CUX1, CYB5R1, CYBB, DARS2, DBI, DCN, DCPH1, DCTPP1, DDX21, DDX27, DDX39B, DDX3Y, DECR1, DES, DHX29, DHX30, DIAPH1, DIDO1, DLST, DNAJC8, DPP4, DPYSL3, EARS2, ECE1, EDF1, EEF2, EFHD2, EHD2, EIF1, EIF2A, EIF2AK2, EIF4B, EIF4H, EIF5A, ELAVL1, EMC2, ENDOU, ENO1, EPHB4, ERLIN2, ERP44, ESAM, ESD, ETFDH, EXOSC3, F13A1, FAM3C, FASN, FASTKD5, FBLN1, FCGBP, FGB, FGG, FGL1, FGL2, FHL1, FHL2, FKBP3, FKBP5, FLT1, FN1, FOLR2, FTL, FUBP3, GALK1, GALNT7, GAPDH, GBE1, GBP1, GC, GCA, GCSH, GDE1, GDI2, GGCX, GID8, GLUL, GM2A, GNAO1, GNL3, GNLY, GOPC, GOT1, GOT2, GPI, GPT2, GRPEL1, GRSF1, GSTO1, GTPBP4, GZMA, H1-6, H2AC12, HARS1, HARS2, HBE1, HDHD5, HEATR1, HINT1, HLA-C, HLA-G, HMGB1, HMGCS1, HMGCS2, HMGN1, HNRNPA1, HNRNPAB, HNRNPC, HNRNPD, HNRNPF, HNRNPL, HNRNPR, HNRNPU, HP, HP1BP3, HPX, HSD3B1, HSP90AB1, HSPB6, HSPE1, HSPG2, HSPH1, HTATIP2, HTRA1, IFI16, IFI30, IFI35, IFT27, IGF2BP1, IGF2BP3, IGSF8, IK, ILF3, IPO5, IPO9, IQGAP2, ITGAM, ITGB2, ITGB6, ITIH5, ITPR3, IVD, KANK2, KPNA1, KPNA2, KRT1, KRT10, KRT14, KRT2, KRT23, L3HYPDH, LAD1, LAMA1, LAMA2, LAMA5, LAMB1, LAMC1, LARP1, LCP1, LDHA, LDHB, LETM1, LGALS3, LHPP, LIMA1, LMNA, LOXL2, LPCAT1, LRG1, LRPPRC, LRRFIP1, LSP1, LTBP4, LTF, LUM, MACROH2A2, MAN1A2, MAOB, MAP4, MAP7D1, MARCKSL1, MAT2A, MCAM, MCFD2, MCM7, MDH1, MDN1, METAP1, MGST3, MIX23, MME, MMP12, MMP9, MMRN2, MPHOSPH10, MRC1, MRPL11, MRPL12, MRPL14, MRPL37, MRPL45, MRPL50, MRPS2, MSN, MTARC1, MTCH2, MTDH, MTHFD2, MYBBP1A, MYH10, MYH11, NAA10, NACA, NAMPT, NARS1, NASP, NAXE, NCAM1, NDC1, NDRG1, NES, NFU1, NIFK, NIT2, NKRF, NLRP2, NME2, NNMT, NOC3L, NOP2, NRDC, NT5E, NUCLEOLIN, NUDC, NUP50, NUTF2, OGDH, OGN, OLA1, OLFML3, ORM1, ORM2, OXSR1, PA2G4, PABPC1, PABPC4, PAEP, PAK2, PAPSS1, PARVA, PDCD11, PEBP1, PECAM1, PES1, PFAS, PFN1, PGAM1, PGK1, PGM1, PHLDB1, PITRM1, PKM, PLCD1, PLCG2, PLG, PLIN2, PLTP, PMM2, PMPCA, PMPCB, PNPT1, PODN, POGLUT3, POLDIP3, POSTN, PPA1, PPIA, PPIF, PPP1CC, PPP4R2, PRDX2, PRELP, PRG2, PRKCA, PRKCB, PRKRA, PRPS2, PRRC2A, PRRC2C, PSG1, PSG4, PSMB6, PSME1, PSME2, PTBP1, PTCD3, PTGES3, PTMS, PTPN6, PTPRC, PWP1, PYM1, QSOX1, RAB10, RAB13, RAB27A, RAB4B, RAB5C, RACK1, RALA, RANBP1, RAP2B, RBMX, RBP1, RBP4, RCN3, RETSAT, RFTN1, RIDA, RMDN1, RPA2, RPL10A, RPL23A, RPL26, RPS10, RPS19, RPS25, RPS7, RPS8, RPSA, RRP12, RRS1, RSL1D1, S100A1, S100A10, S100A13, S100A4, S100A9, S100P, SAFB2, SARNP, SBSPON, SEC11C, SEC13, SEC23A, SEMA3B, SEPTIN3, SEPTIN5, SERBP1, SERPINA1, SERPINA3, SERPINE2, SF1, SFN, SGPL1, SGPP1, SH2D4A, SH3BGRL, SH3PXD2B, SLC16A3, SLC27A6, SLC2A3, SLC39A8, SLC4A1, SLC9A1, SLIRP, SNU13, SOAT1, SOD1, SOD2, SPTA1, SPTB, SQLE, SRA1, SRM, SRRM2, SSB, STAT1, STAU2, STIP1, STK10, STK24, STMN1, SUMO3, SUOX, SURF6, SVEP1, SYAP1, SYNCRIP, SYNPO, TAF15, TAF5, TALDO1, TAP2, TARDBP, TBCA, TBCB, TCN2, TFAP2C, TFPI2, TGFBI, TGOLN2, THY1, TIMP3, TINAGL1, TKT, TM9SF4, TMEM115, TMEM214, TMF1, TMX1, TNC, TNXB, TOMM70, TOP2A, TPI1, TPT1, TRAP1, TREML2, TRIM24, TRMT5, TSC22D2, TTR, TWF1, TXN, UBA1, UBE2L3, UBE2N, UMPS, UPP1, UTP11, UTP18, UTP6, VCAN, VTN, WARS1, WDR1, WDR36, WNK1, XPNPEP3, XPO5, YARS1, YBX1, YES1, YTHDF3, YWHAH, YWHAQ, ZFPL1, ZMPSTE24, ZNF184
